Paper: PMC2386828
Source: Rummagene, which extracts columns of genes from supplementary tables. Genes are given as human symbols even where the study used another organism, and not in the table's order.

Column: 1471-2164-9-193.nxml--Abbrevation
Caption: cell-growth program in response to nutrients in Saccharomyces cerevisiae [31], where TIP41 interacts with TAP4**2**  Nucleotide sequence identities between the 630N19 BAC-encoded genes and matching Atlantic salmon EST sequencesNRGNTIPRLDBBDBATBCELTECTA
Genes (5): NRGN RPS19 TBCEL TECTA TIPRL
